Paper: PMC7341182
Gene lists read by software from the paper's tables and supplementary files (Rummagene). Names were converted to human gene symbols, whatever the organism studied; row order is not kept.

Column: bsr-40-bsr20194026.nxml--Name
Caption: internal reference gene Ct. Sequences of primers for miRNA related sequence were showed in **Table 1**  Sequences of primers for qRT-PCR and miRNA related sequenceMTORZEB1GAPDHU6miR-199a-3pDNMT3AAlixCD63TSG101miR-199a-3p mimics
Genes (6): TSG101, DNMT3A, CD63, MTOR, GAPDH, ZEB1
